Source: Rummagene, which extracts columns of genes from supplementary tables. Genes are given as human symbols even where the study used another organism, and not in the table's order.

Genes (11): PRDM7, TSPAN14, SCIMP, SORT1, WDR12, KLF16, CR1, SIGLEC11, SLC24A4, ADAM17, SPDYE3
Column: 13195_2025_Article_1831.nxml-Table_2-Gene

Paper: PMC12309191
